Paper: PMC10246050
Source: Rummagene, which extracts columns of genes from supplementary tables. Genes are given as human symbols even where the study used another organism, and not in the table's order.

Column: 12957_2023_Article_3050.nxml--Gene
Caption: USA was used to extract total RNA from cells (Invitrogen, Carlsbad, CA, USA). NanoDrop **2**  The primer sequences used in this studyGAPDHhsa_circ_0064559STAT1ATF2TNFRSF10BTGFBR2BAXSQSTM1SLC4A7CD274
Genes (9): TGFBR2, STAT1, TNFRSF10B, CD274, ATF2, GAPDH, SLC4A7, BAX, SQSTM1
